Paper: PMC8612733 (part 1 of 3)
Gene lists read by software from the paper's tables and supplementary files (Rummagene). Names were converted to human gene symbols, whatever the organism studied; row order is not kept.

Column: elife-71982-fig7-data2.xlsx-Sheet1-Gene_Symbol; elife-71982-fig7-data6.xlsx-Sheet1-Gene_Symbol
Caption: Figure 4G and conducted a proteomic analysis using liquid chromatography tandem mass spectrometry (LC-MS/MS) (**Figure 7—source data 2**)  The proteins identified in exosomes from HEK293T cells and P bodies proteome
Genes (1398): A2M, AARS1, ABCB6, ABCC1, ABCE1, ABCF2, ABI1, ABI2, ACAT2, ACBD3, ACLY, ACO1, ACOT7, ACP1, ACP2, ACSL3, ACSL4, ACTA2, ACTG1, ACTN1, ACTN2, ACTN4, ACTR1A, ACTR2, ACTR3, ADAM10, ADAM17, ADD1, ADD3, ADGRL1, ADGRL2, ADGRL3, ADH5, ADIPOR1, ADISSP, ADSL, ADSS2, AFDN, AGPS, AHCY, AHCYL1, AHNAK, AHSA1, AIDA, AIP, AK1, AKAP12, AKR1A1, AKR1B1, AKR7A2, AKT2, ALB, ALCAM, ALDH7A1, ALDH9A1, ALDOA, ALDOC, ALPL, AMOT, ANKFY1, ANKIB1, ANO6, ANXA1, ANXA11, ANXA2, ANXA4, ANXA5, ANXA6, ANXA7, AP1B1, AP1G1, AP1M1, AP2A1, AP2A2, AP2B1, AP2M1, AP2S1, APEH, APH1A, APOA1, APOC3, APPL1, APRT, ARAP2, ARCN1, ARF3, ARF4, ARF5, ARF6, ARHGDIA, ARIH2, ARL13B, ARL15, ARL2, ARL3, ARL8A, ARPC1A, ARPC1B, ARPC2, ARPC3, ARPC4, ARPC5L, ARRDC1, ARVCF, ASNS, ATG9A, ATIC, ATP11C, ATP12A, ATP13A3, ATP1A1, ATP1A3, ATP1B1, ATP1B3, ATP2A1, ATP2A2, ATP2B1, ATP2B4, ATP5F1B, ATP6AP1, ATP6V0A1, ATP6V0D1, ATP6V1A, ATP6V1B2, ATP6V1C2, ATP6V1D, ATP6V1E1, ATP6V1H, ATP7A, ATP9A, ATRN, ATXN10, B2M, B4GAT1, BAG5, BAG6, BAIAP2, BAIAP2L1, BANF1, BAX, BCAM, BCAP31, BCAT1, BCL2L12, BKGD, BLMH, BLVRA, BLVRB, BOLA2, BPNT1, BROX, BSG, BTK, BTN2A1, BZW1, BZW2, C1orf226, C2CD5, C2orf72, C3orf18, CA2, CA8, CAB39, CACNA2D1, CACNA2D2, CACYBP, CAD, CADM1, CALCOCO1, CALCOCO2, CALM2, CAND1, CANX, CAP1, CAPN1, CAPN7, CAPNS1, CAPZA1, CAPZA2, CAPZB, CARM1, CARS1, CASK, CASKIN2, CBR1, CBX3, CC2D1A, CC2D1B, CCDC22, CCDC50, CCDC93, CCNB1, CCNY, CCNYL1, CCT2, CCT3, CCT4, CCT5, CCT6A, CCT6B, CCT7, CCT8, CD109, CD276, CD2AP, CD47, CD59, CD63, CD81, CD82, CD9, CD99L2, CDC37, CDC42, CDC42BPA, CDC42BPB, CDC42EP1, CDC50A, CDH2, CDK1, CDK3, CDK4, CDK5, CDKN2A, CEMIP2, CEP55, CFL1, CFL2, CHMP1A, CHMP1B, CHMP2A, CHMP2B, CHMP4A, CHMP4B, CHMP5, CHMP6, CHN1, CHORDC1, CHP1, CIAPIN1, CIT, CKAP5, CKB, CKMT1A, CLDN12, CLDND1, CLIC1, CLIC4, CLN5, CLNS1A, CLTC, CNDP2, CNN3, CNNM3, CNNM4, CNOT1, CNOT12, CNP, CNTN1, COL18A1, COPA, COPB1, COPB2, CORO1A, CORO1B, CORO1C, CPNE1, CPNE2, CPNE3, CPNE8, CPVL, CRK, CRKL, CRYZ, CSE1L, CSNK1A1, CSNK1A1L, CSNK1G3, CSNK2A1, CSPG5, CSRP2, CTDSP1, CTDSPL, CTNNA1, CTNNA3, CTNNAL1, CTNNB1, CTNND1, CTPS1, CTPS2, CTSA, CTTN, CUL1, CUL3, CUL4A, CUTA, CXADR, CYFIP1, CYFIP2, CYRIA, CYRIB, CYSTM1, DAAM1, DAG1, DARS1, DBN1, DBNL, DCTN1, DCTN2, DCTPP1, DCXR, DDAH1, DDAH2, DDB1, DDI2, DDOST, DDT, DDX17, DDX19A, DDX3Y, DDX6, DFFA, DHFR, DIP2A, DIP2B, DIP2C, DIRAS1, DLG1, DLG3, DNAJA1, DNAJA2, DNAJB1, DNAJC13, DNAJC5, DNAJC7, DNM2, DOCK11, DOCK7, DOCK9, DPP3, DPYSL2, DRG1, DRG2, DSG2, DST, DTNA, DTYMK, DUSP3, DUT, DYNC1H1, DYNC1I2, DYNC1LI1, DYNLRB2, EDIL3, EEA1, EEF1A1, EEF1B2, EEF1D, EEF1G, EEF2, EFHD1, EFHD2, EFNB1, EFR3A, EFR3B, EFTUD2, EGFR, EHD1, EHD3, EHD4, EIF2S1, EIF2S3, EIF2S3B, EIF3B, EIF3C, EIF3D, EIF3F, EIF3I, EIF3K, EIF4A1, EIF4A2, EIF4G1, EIF4G2, EIF5, EIF5A, EIF5A2, EIF6, ELMO2, ELOB, ELP1, ENO1, ENO3, ENPP1, EPB41, EPB41L2, EPB41L3, EPB41L5, EPHA2, EPHA3, EPHA4, EPHA7, EPHB2, EPHB3, EPHB4, EPRS1, EPS15, EPS15L1, ERBB2, ERBB4, ERBIN, ERP44, ESD, ETF1, EVA1B, EXOC1, EXOC2, EXOC3, EXOC4, EXOC5, EXOC6B, EXOC7, EXOC8, EZR, F11R, F5, FAF1, FAM171A1, FAM171A2, FAM234A, FARP1, FARP2, FASN, FERMT1, FERMT2, FERMT3, FGR, FH, FHL1, FIBP, FIGNL1, FKBP15, FKBP1A, FKBP4, FLNA, FLNB, FLNC, FLOT1, FLOT2, FLVCR1, FMNL2, FMO2, FSCN1, FTSJ1, FXYD6, FYN, G6PD, GAA, GAB1, GABARAPL2, GALK1, GAPDH, GAPVD1, GART, GAS6, GBA1, GCA, GCN1, GDI1, GDI2, GFPT1, GGCT, GGH, GGPS1, GIPC1, GJA1, GJC1, GLA, GLB1, GLIPR2, GLO1, GLOD4, GLRX3, GMDS, GMFB, GMPS, GNA11, GNA13, GNAI1, GNAI2, GNAI3, GNAO1, GNAQ, GNAS, GNAZ, GNB1, GNB2, GNE, GNG12, GNG4, GNG7, GNPDA1, GNPNAT1, GNPTAB, GNS, GOLGA7, GOT1, GP1BB, GPC1, GPC2, GPC4, GPC6, GPI, GPM6A, GPM6B, GPRC5A, GPRC5B, GPRIN1, GRB2, GRK6, GSK3A, GSR, GSS, GSTM2, GSTM3, GSTO1, GSTP1, GYPC, H2AC12, H2AC18, H2AX, H2BC3, H3C15, H4C1, HADHB, HARS1, HAT1, HBA1, HBB, HBS1L, HDLBP, HEBP1, HEBP2, HEXA, HEXB, HGS, HINT1, HINT3, HLA-A, HLA-B, HMGCS1, HNRNPF, HNRNPH2, HNRNPK, HNRNPM, HNRNPU, HPRT1, HRAS, HSP90AA1, HSP90AB1, HSP90B1, HSPA14, HSPA1B, HSPA1L, HSPA2, HSPA4, HSPA4L, HSPA5, HSPA8, HSPB1, HSPBP1, HSPD1, HSPH1, HYCC1, HYOU1, IARS1, IDE, IDH1, IDI1, IFNGR1, IGF1R, IGF2R, IGSF3, IGSF8, ILK, IMPDH1, IMPDH2, INCENP, INPP5A, INSR, IPO4, IPO5, IPO7, IPO8, IPO9, IQGAP1, IQGAP2, IQGAP3, IRS4, ISOC1, IST1, ITCH, ITGA1, ITGA2, ITGA3, ITGA4, ITGA5, ITGA6, ITGA7, ITGAV, ITGB1, ITGB1BP1, ITGB3, ITPA, JAK1, JAM3, JPT2, KCTD12, KCTD3, KCTD6, KDELR1, KEAP1, KERA, KHSRP, KIF20A, KIF23, KIF5A, KIF5B, KIFBP, KIRREL1, KLC1, KLRG2, KPNA1, KPNA2, KPNA3, KPNA4, KPNB1, KRAS, KRIT1, KYAT3, LACTB2, LAMC1, LAMP1, LAMP2, LAMTOR1, LAMTOR2, LAMTOR3, LANCL1, LAP3, LARS1, LASP1, LDHA, LDHB, LIMA1, LIMS1, LIN7A, LIN7B, LIN7C, LLGL1, LNPEP, LRATD2, LRP1, LRRC1, LRRC40, LRRC47, LRRC57, LSM2, LSR, LTA4H, LTF, LYN, LYPLA1, M6PR, MACF1, MAN1A1, MAP1LC3B2, MAP3K11, MAP4K4, MAPRE1, MARCKS, MARCKSL1, MARK2, MARK3, MAT2A, MATR3, MBLAC2, MCAM, MDH1, MEAK7, MFAP3, MFGE8, MICA, MID1, MINDY3, MINK1, MITD1, MOB1B, MON2, MOSPD1, MOXD1, MPP1, MPP2, MPZL1, MRI1, MSN, MTAP, MTHFD1, MTMR1, MTOR, MTPN, MTR, MVB12A, MVB12B, MYADM, MYDGF, MYH10, MYH14, MYH9, MYL12A, MYL6, MYO10, MYO1B, MYO1C, MYO1D, MYO1E, MYO6, NAA40, NAA50, NAMPT, NANS, NAP1L1, NAP1L4, NAPA, NAPG, NAXE, NBR1, NCAM1, NCKAP1, NCR3LG1, NCS1, NCSTN, NDFIP2, NDRG1, NDRG3, NECTIN2, NEDD4L, NEK9, NF2, NHERF1, NHERF2, NHSL1, NHSL3, NIBAN2, NISCH, NME1, NME2, NONO, NOTCH2, NOTCH3, NPC1, NPEPPS, NPM1, NPTN, NRAS, NRP1, NSDHL, NSF, NSUN2, NTPCR, NUCLEOLIN, NUDC, NUDT5, NUP43, OBSL1, OCLN, OCRL, OLA1, OTUB1, OXSR1, PA2G4, PABPC1, PABPC4, PACSIN2, PACSIN3, PAFAH1B1, PAFAH1B3, PAG1, PAICS, PAK2, PAK4, PALM, PARD6B, PARK7, PARP1, PARVA, PARVB, PBDC1, PBK, PCBP1, PCBP2, PCCA, PCCB, PCMT1, PCNA, PDCD10, PDCD5, PDCD6, PDCD6IP, PDIA3, PDIA4, PDIA6, PDLIM1, PDLIM5, PDLIM7, PDPK1, PEBP1, PEF1, PELI2, PEPD, PFAS, PFDN2, PFDN5, PFKL, PFKM, PFKP, PFN1, PFN2, PGAM1, PGD, PGK1, PGLS, PGM1, PHACTR4, PHGDH, PI4KA, PICALM, PIK3R4, PIP4K2A, PIP4K2B, PIP4K2C, PIP5K1C, PITPNB, PKM, PKN2, PKP2, PKP4, PLCB3, PLCD1, PLCD3, PLCG1, PLCH1, PLCL2, PLD2, PLD3, PLEKHA1, PLEKHO1, PLIN3, PLK1, PLS1, PLS3, PLSCR1, PLXNA1, PLXNB2, PNP, PODXL, PODXL2, PPA1, PPAT, PPFIA1, PPFIBP1, PPFIBP2, PPIA, PPIB, PPIC, PPM1F, PPP1CA, PPP1CC, PPP2CA, PPP2R1A, PPP2R2A, PPP2R5D, PPP3CA, PPP3CB, PPP4C, PPP5C, PRDX1, PRDX2, PRDX4, PRDX5, PRDX6, PREP, PRKACA, PRKACB, PRKAG1, PRKAR1A, PRKAR2A, PRKCI, PRKDC, PRMT1, PRMT5, PROCR, PRPS1L1, PRPS2, PRPSAP1, PRPSAP2, PRRC1, PRUNE1, PSAT1, PSEN1, PSMA1, PSMA3, PSMA4, PSMA5, PSMA6, PSMA7, PSMA8, PSMB1, PSMB2, PSMB3, PSMB4, PSMB5, PSMB6, PSMC2, PSMC3, PSMC5, PSMC6, PSMD1, PSMD11, PSMD14, PSMD2, PSMD3, PSMD4, PSMD7, PSMD8, PSPH, PTGFRN, PTK7, PTP4A1, PTP4A2, PTPA, PTPN11, PTPN13, PTPN23, PTPRA, PTPRD, PTPRF, PTPRG, PTPRS, PVR, PYGB, PYGL, RAB10, RAB11B, RAB11FIP2, RAB12, RAB13, RAB14, RAB18, RAB1A, RAB1B, RAB21, RAB23, RAB29, RAB2A, RAB2B, RAB31, RAB34, RAB35, RAB3D, RAB3GAP2, RAB4A, RAB4B, RAB5A, RAB5B, RAB5C, RAB6A, RAB7A, RAB8A, RAB9A, RABGGTB, RAC1, RAC2, RAC3, RACGAP1, RACK1, RAD23B, RAI14, RALA, RALB, RAN, RANBP1, RANGAP1, RAP1A, RAP1B, RAP1GDS1, RAP2A, RAP2B, RAP2C, RARS1, RASA2, RASA3, RBBP4, RBBP7, RDX, RGS19, RHEB, RHOA, RHOB, RHOG, RMC1, RNH1, RNPEP, ROBO1, ROCK1, ROCK2, RP2, RPIA, RPL10, RPL10A, RPL11, RPL12, RPL13, RPL14, RPL17, RPL18, RPL22, RPL23, RPL24, RPL27, RPL27A, RPL4, RPL5, RPL7, RPL7A, RPL8, RPLP0, RPLP1, RPLP2, RPN1, RPN2, RPS13, RPS14, RPS15A, RPS16, RPS18, RPS2, RPS20, RPS25, RPS26, RPS28, RPS3, RPS3A, RPS4X, RPS6, RPS7, RPS8, RPS9, RPSA, RPTOR, RRAGA, RRAGC, RRAS, RRAS2, RRM1, RRM2, RSPRY1, RSU1, RTCA, RTCB, RUFY1, RUVBL1, RUVBL2, S100A10, SACM1L, SAR1A, SBF1, SCAMP1, SCAMP2, SCAMP3, SCAMP4, SCARB1, SCARB2, SCFD1, SCPEP1, SCRIB, SDCBP, SDK2, SEC22B, SERBP1, SERINC1, SERPINB6, SERPINC1, SERPINH1, SESN2, SF3B3, SGSH, SGTA, SH3BGRL, SH3BP4, SH3GL1, SH3KBP1, SHCBP1, SHISA2, SHOC2, SKIC3, SKIC8, SLC12A1, SLC12A2, SLC12A7, SLC12A9, SLC16A1, SLC19A1, SLC19A2, SLC1A3, SLC1A4, SLC1A5, SLC20A1, SLC23A2, SLC25A6, SLC26A6, SLC29A1, SLC2A1, SLC35B2, SLC35F2, SLC38A1, SLC38A2, SLC39A10, SLC39A14, SLC39A6, SLC3A2, SLC43A1, SLC44A1, SLC44A2, SLC46A1, SLC4A2, SLC4A7, SLC5A3, SLC5A6, SLC6A15, SLC6A8, SLC7A1, SLC7A2, SLC7A3, SLC7A5, SLITRK5, SLK, SMAD5, SMAD9, SMPDL3B, SNAP23, SNAP29, SNAP47, SND1, SNF8, SNRPD2, SNRPE, SNTB2, SNX1, SNX11, SNX12, SNX17, SNX18, SNX2, SNX27, SNX3, SNX33, SNX5, SNX9, SOD1, SPAG9, SPART, SPAST, SPNS1, SPRYD7, SPTAN1, SPTBN1, SQSTM1, SRC, SRGAP1, SRGAP2, SRGAP2C, SRI, SRM, SRP72, SSR3, SSR4, ST13, STAM, STAM2, STAMBP, STAT1, STEAP3, STIP1, STK10, STK11IP, STK24, STK25, STK26, STK3, STMN1, STMN2, STOM, STRAP, STUB1, STX12, STX2, STX3, STX4, STX7, STX8, STXBP1, STXBP2, STXBP3, SUGT1, SUMO3, SUPT16H, SVIP, SYNCRIP, SYNGR1, SYNGR2, SYP, SYPL1, TAB1, TAGLN2, TAGLN3, TALDO1, TAOK1, TARDBP, TARS1, TAX1BP1, TBC1D10B, TBC1D15, TBC1D4, TBC1D9B, TBCA, TBCB, TBCE, TBK1, TBR1, TCAF1, TCP1, TENM3, TFG, TFRC, TGFBR1, THOP1, TJP1, TKFC, TKT, TLN1, TLN2, TM9SF4, TMED10, TMED9, TMEM106B, TMEM178B, TMEM184C, TMEM192, TMEM33, TMEM9, TNIK, TNIP1, TNPO1, TOLLIP, TOM1, TP53BP2, TPBG, TPD52L2, TPI1, TPM2, TPM3, TPT1, TRAP1, TRAPPC3, TRIM25, TRIP12, TRIP13, TRMT112, TSG101, TSN, TSPAN15, TSPAN3, TSPAN6, TSPAN7, TSPAN9, TTC4, TTC7B, TTLL12, TTYH2, TTYH3, TUBA1C, TUBB, TUBB2A, TUBB2B, TUBB4B, TUBB6, TUBG1, TWF1, TWF2, TXN, TXNDC17, TXNRD1, UBA1, UBA52, UBA6, UBE2D2, UBE2K, UBE2N, UBE2NL, UBE2Q2, UBE2V1, UBE2V2, UBQLN2, UBTD1, UBTD2, UCHL1, UCHL3, UEVLD, UFC1, UFD1, UFM1, ULBP1, ULBP3, ULK3, UMPS, UNC119B, UNC45A, UNC5C, UPF1, UROD, USO1, USP11, USP14, USP46, USP5, USP9X, UTRN, VAMP2, VAMP3, VAMP7, VAMP8, VANGL1, VARS1, VAT1, VCL, VCP, VDAC2, VDAC3, VPS11, VPS16, VPS18, VPS25, VPS26A, VPS26C, VPS28, VPS29, VPS35, VPS35L, VPS36, VPS37B, VPS37C, VPS39, VPS45, VPS4A, VPS4B, VTA1, VTI1B, WARS1, WASF1, WASF2, WASHC1, WASHC2A, WASHC2C, WASHC4, WASHC5, WBP2, WDR1, WDR48, WDR6, WLS, XPNPEP1, XPO1, XPOT, XRCC5, XRCC6, YARS1, YBX1, YES1, YKT6, YWHAB, YWHAE, YWHAG, YWHAH, YWHAQ, YWHAZ, ZC3HAV1, ZDHHC5, ZFYVE16, ZYX

Column: elife-71982-fig7-data2.xlsx-Sheet1-P_bodies_proteome_Hubstenberger_et_al_2017; elife-71982-fig7-data2.xlsx-Sheet1-P_bodies_proteome_Hubstenberger_et_al_2017_1; elife-71982-fig7-data1.xlsx-Sheet1-P_bodies_proteome_Hubstenberger_et_al_2017
Genes (123): ACTBL2, AGO1, AGO2, ALB, APOA1, APOBEC3F, ARG1, ATAD3A, AZGP1, BAZ1B, BRIX1, DCP1A, DCP1B, DCP2, DDX10, DDX18, DDX21, DDX27, DDX41, DDX50, DDX6, DHX15, DHX30, DHX9, DMKN, DSC1, DSG1, EDC4, EFTUD2, EIF4A3, EIF4ENIF1, ELAVL1, ELAVL2, FABP5, FAM120A, GSDMA, GTPBP4, HNRNPC, HNRNPCL1, HNRNPM, HNRNPR, HNRNPU, HSPA2, HSPB1, IGF2BP1, IGF2BP2, IGF2BP3, ILF2, ILF3, KIF23, LGALS7, LMNB1, LMNB2, LSM14A, LSM14B, LYZ, MACROH2A1, MATR3, MCM7, MEX3A, MOV10, MSI1, MYH10, MYO1C, MYO1D, NCBP1, NIFK, NKRF, NOL6, NOP56, NOP58, NUMA1, PES1, PIP, PNRC1, PUF60, PUM1, RBM15, RBM15B, RBM19, RBM25, RBM28, RBMX, RBMXL1, RPF2, RPL26, RPS16, RPS27A, RPS3, RPS4X, S100A8, S100A9, SAFB2, SBSN, SERPINB12, SERPINB3, SF3B1, SLC25A5, SLC25A6, SMARCA5, SMC1A, SMC3, SMG7, SPTAN1, SPTBN1, STAU2, STRBP, SYNCRIP, TF, TOP2A, TOP2B, TUT4, UPF1, UTP11, UTP15, WDR33, XAB2, XRCC5, XRCC6, YTHDC2, ZC3HAV1, ZCCHC3, ZFR

Column: elife-71982-fig7-data6.xlsx-Sheet1-Stress_granules_proteome_Saumya_Jain_et_al_2016; elife-71982-fig7-data6.xlsx-Sheet1-Stress_granules_proteome_Saumya_Jain_et_al_2016_1
Caption: The proteins identified in exosomes from HEK293T cells and stress granules proteome
Genes (406): ACTBL2, ACTR1A, ACTR1B, ADAR, AGO2, AKAP9, ALDH18A1, ANP32E, ANXA1, ANXA6, ANXA7, APEX1, APOBEC3G, ARPC1B, ATAD2, ATAD3A, ATP5F1A, ATXN2, ATXN2L, BAG3, BANF1, BRAT1, BRF1, CALML5, CALR3, CAP1, CAPRIN1, CAPZA2, CARHSP1, CASC3, CBFB, CBX1, CCAR1, CCDC9B, CCT3, CCT6A, CDC5L, CDC73, CDK1, CDK2, CELF1, CENPB, CFL1, CHCHD3, CHORDC1, CHP1, CIP2A, CIRBP, CIT, CLIC4, CNBP, CNN3, CNOT1, CNOT12, CORO1B, CPEB1, CPSF3, CPSF6, CPSF7, CRYAB, CSDE1, CSE1L, CSTF1, CTNNA2, CTNND1, CTTNBP2NL, CWC22, DAZAP1, DCD, DCP1A, DCTN1, DDX1, DDX19A, DDX21, DDX3X, DDX47, DDX50, DDX6, DERA, DHX30, DHX36, DISC1, DKC1, DNAJA1, DNAJC8, DPYSL2, DPYSL3, DSP, DST, DSTN, DTX3L, DYNC1H1, DYNLL2, DYRK3, DZIP1, EDC4, EIF2A, EIF2AK1, EIF2AK2, EIF2S1, EIF2S2, EIF3A, EIF3B, EIF3D, EIF3E, EIF3F, EIF3G, EIF3H, EIF3I, EIF3J, EIF3K, EIF3L, EIF3M, EIF4A1, EIF4B, EIF4E, EIF4G1, EIF4G2, EIF4H, ELAVL1, ELAVL2, ELAVL4, EPPK1, ETF1, EWSR1, FAM120A, FASTK, FBL, FHL1, FLNB, FMR1, FNDC3B, FSCN1, FTSJ3, FUBP3, FUS, FXR1, FXR2, G3BP1, G3BP2, GFPT1, GNB2, GRB7, GSPT1, H1-0, H1-10, H2AZ2, HABP4, HELZ, HELZ2, HMGA1, HMGB3, HMGN1, HNRNPA1, HNRNPA2B1, HNRNPA3, HNRNPAB, HNRNPH2, HNRNPK, HNRNPUL1, HSP90AA1, HSPA4, HSPA9, HSPB1, HSPD1, IGF2BP1, IGF2BP2, IGF2BP3, IK, IPO7, IPO8, ITGB1, KANK2, KHDRBS1, KHDRBS3, KHSRP, KIF23, KLC1, KPNA1, KPNA2, KPNA6, KPNB1, LARP1, LARP4, LBR, LEMD3, LIN28A, LMNA, LPP, LSM14A, LSM14B, LSM3, LUC7L, LUZP1, MACF1, MAEL, MAGEA4, MAGED1, MAGED2, MAGOHB, MAP4, MAP4K4, MAPK8, MAPRE1, MBNL1, MCM4, MCM5, MCM7, METAP1, MEX3A, MEX3B, MEX3C, MFAP1, MKI67, MOV10, MSH6, MSI1, MSI2, MTHFD1, MYO6, NEXN, NONO, NOP58, NOSIP, NSUN2, NTMT1, NUDC, NUFIP2, NUP205, NUP98, NXF1, OGFOD1, OGG1, PABPC1, PABPC4, PAK4, PALLD, PARG, PARP12, PAWR, PCBP2, PCNA, PDCD6IP, PDLIM1, PDLIM4, PDLIM5, PDS5B, PELO, PFDN4, PFN1, PFN2, PGAM5, PHB2, PHLDB2, PKP2, PKP3, POLR2B, PPIP5K1, PPME1, PPP1R10, PPP1R18, PPP2R1A, PQBP1, PRDX1, PRDX6, PRKCA, PRKRA, PRMT1, PRMT5, PRRC2A, PRRC2C, PSMD2, PTBP3, PTGES3, PTK2, PUM1, PUM2, PURA, PURB, PXDNL, PYCR1, RAB1A, RACGAP1, RACK1, RAD21, RANBP1, RBBP4, RBFOX1, RBM12B, RBM26, RBM42, RBMS1, RBMS2, RBPMS, RC3H1, RCC1, RCC2, RFC3, RFC4, RGPD3, RHOA, RIGI, RNF214, RNH1, ROCK1, RPS6KA3, RSL1D1, RTCB, RTRAF, S100A7A, S100A9, SAFB2, SAMD4A, SEC24C, SERBP1, SFN, SFPQ, SIPA1L1, SMARCA1, SMC4, SMG1, SMN1, SMU1, SND1, SNRPF, SNTB2, SORBS1, SORBS3, SPATS2L, SPECC1L, SRI, SRP9, SRRT, SRSF1, SRSF3, SRSF4, STAT1, STAU1, STAU2, STIP1, STRAP, SUGP2, SUN1, SYCP3, SYNCRIP, SYNE1, TAF15, TARDBP, TCEA1, TCP1, TDRD3, TERT, TIA1, TIAL1, TMOD3, TNKS, TNPO1, TNPO2, TNRC6B, TOMM34, TPM1, TPM2, TPT1, TRAF2, TRDMT1, TRIM21, TRIM25, TRIM56, TRIP6, TSC1, TSLIG3A, TUBA1C, TUBA3C, TUBA4A, TUBB3, TUBB8, TUFM, TXN, U2AF1, UBA1, UBAP2, UBAP2L, UBL4A, UPF1, USP10, USP5, VASP, VCP, WDR62, XRN1, YARS1, YBX1, YBX3, YES1, YTHDF1, YTHDF2, YTHDF3, YWHAB, YWHAH, YWHAQ, ZC3H14, ZC3H7A, ZC3H7B, ZC3HAV1, ZFP36, ZNF638
